Paper: PMC8225795
Source: Rummagene, which extracts columns of genes from supplementary tables. Genes are given as human symbols even where the study used another organism, and not in the table's order.

Column: 41467_2021_24170_MOESM4_ESM.xlsx-Supplementary_Data_4-Supplementary_Data_4_Comparison_of_gene_mutation_frequencies_in_AFPGC_and_gastric_cancer_from_TCGA
Caption: A total of 526**1**  Supplementary Data 1-11
Genes (92): ABCA10, ADGRA2, AGO4, ALPK2, APC, ARID1A, ATAD2, B2M, BCOR, BCORL1, BNC2, CDH1, CHL1, CHRD, CHRM2, CIC, CNGA4, COL11A1, COL6A1, CPD, CTCF, CTNNB1, CUL1, EP300, EPHA1, ERBB2, ERBB3, ERBB4, EYA4, FBXW7, FPR1, FRMD4A, HCN1, HDAC4, HLA-B, IGF2BP3, IL2RG, IMPG2, IRF2, IWS1, KIF13A, KMT2C, KRAS, KRT8, LARP4B, LMAN1, LRP1B, MACF1, MDC1, MEDAG, MSR1, MUC6, MVK, MYEOV, NAA25, NF1, OR4K15, PAX6, PCDH18, PCDHB2, PCLO, PIK3CA, PLB1, PRDM1, PTEN, PTPN23, PTPRC, RASA1, RBM28, RHOA, RNF111, RNF43, RPSA, SERPINB8, SLCO4C1, SLITRK2, SMAD2, SMAD4, SNTG1, SOHLH2, SPARCL1, SYNE1, TBL1XR1, TENT5D, THAP12, TMEM63A, TP53, UGT2B4, VPS13A, ZBTB20, ZFHX4, ZNF479

Column: 41467_2021_24170_MOESM4_ESM.xlsx-Supplementary_Data_9-Supplementary_Data_9_Comparison_of_frequently_mutated_genes_10_between_AFPGC_and_TCGA-GC
Caption: A total of 526**1**  Supplementary Data 1-11
Genes (130): ABCA12, ABCA13, ACVR2A, ADGRB3, ADGRV1, AHNAK2, AKAP9, ANK2, ANK3, APC, APOB, ARID1A, BLTP1, BRD8, CACNA1E, CDH23, CELSR3, CIC, CMYA5, COL11A1, COL12A1, COL5A3, COL6A3, CSMD1, CUBN, DCLK1, DIDO1, DMD, DMXL2, DNAH10, DNAH11, DNAH14, DNAH5, DNAH7, DNAH8, DNAH9, DOCK3, DST, EP400, ERBB4, FAT2, FAT3, FAT4, FCGBP, FLG, FLG2, FSIP2, GLI3, HCN1, HERC2, HMCN1, HRNR, HSPG2, HYDIN, KMT2B, KMT2C, KMT2D, LAMA1, LRP1, LRP1B, LRP2, LRRK2, MACF1, MDC1, MDN1, MUC16, MUC17, MUC4, MUC5B, MUC6, MYCBP2, MYO15A, MYO18B, MYT1L, NALCN, NAV3, NBEA, NEB, NIPBL, NRK, NRXN1, OBSCN, PCDH10, PCDH15, PCDH17, PCLO, PIK3CA, PKHD1, PLEC, PLXNA4, PREX2, PRKDC, PTPRT, PXDN, RELN, REV3L, RGS12, RIMS2, RNF213, ROBO2, RPL22, RYR1, RYR2, RYR3, SACS, SDK1, SLITRK5, SPTA1, SYNE1, SYNE2, TCHH, TENM3, TG, TNXB, TP53, TPTE, TRIO, TRRAP, TTK, TTN, UBR5, UNC79, USH2A, VPS13B, WHR1, XIRP2, ZFHX3, ZFHX4, ZNF536, ZZEF1

Column: 41467_2021_24170_MOESM4_ESM.xlsx-Supplementary_Data_10-Supplementary_Data_10_Comparison_of_frequently_mutated_genes_10_between_AFPGC_and_TCGA-CIN
Caption: A total of 526**1**  Supplementary Data 1-11
Genes (48): ABCA13, AHNAK2, COL11A1, COL5A3, CSMD1, CUBN, DNAH11, DNAH14, DNAH5, DNAH8, FAT3, FAT4, FLG, FLG2, FSIP2, HCN1, HMCN1, HRNR, KMT2C, LRP1, LRP1B, LRRK2, MDC1, MUC16, MUC4, MUC6, MYO15A, MYO18B, MYT1L, NEB, NRK, NRXN1, OBSCN, PCDH15, PCLO, PKHD1, RYR2, SDK1, SPTA1, SYNE1, TP53, TPTE, TTN, USH2A, XIRP2, ZFHX4, ZNF536, ZZEF1
